Source: Rummagene, which extracts columns of genes from supplementary tables. Genes are given as human symbols even where the study used another organism, and not in the table's order.

Genes (42): DGCR2, ZDHHC8, MED15, SNAP29, GNB1L, CCDC188, MRPL40, AIFM3, HIC2, ESS2, HIRA, ARVCF, UFD1, RANBP1, TBX1, PI4KA, GSC2, TANGO2, DGCR8, DGCR6L, CLTCL1, SCARF2, SLC7A4, SLC25A1, ZNF74, DGCR6, SEPTIN5, CLDN5, TSSK2, SERPIND1, RTN4R, LZTR1, TRMT2A, GP1BB, CRKL, THAP7, TXNRD2, CDC45, PRODH, COMT, KLHL22, P2RX6
Column: genes-15-00321.nxml-Table_2-Unnamed_0

Paper: PMC10969806
